Paper: PMC10293770
Gene lists read by software from the paper's tables and supplementary files (Rummagene). Names were converted to human gene symbols, whatever the organism studied; row order is not kept.

Column: fcvm-10-1180792.pdf-8-Targeted_genes
Genes (20): YES1 HMGB1 ELAVL1 HMCN1 EGR1 TLR4 PTEN FASLG ERRFI1 NEDD4 DRAM2 SIRT7 IGF1R TRPM7 TXNIP PPIF SPP1 ADCY1 GPX4 STK17A
